Source: Rummagene, which extracts columns of genes from supplementary tables. Genes are given as human symbols even where the study used another organism, and not in the table's order.

Genes (11): CD4 BCL6 CD38 CXCR3 CD27 CXCR5 CD24 CD19 CCR6 ICOS SDC1
Column: DataSheet1.docx-1-Supplementary_Table_2_Flow_product_details_included_in_the_study

Paper: PMC12815817
